Gene lists read by software from the paper's tables and supplementary files (Rummagene). Names were converted to human gene symbols, whatever the organism studied; row order is not kept.

Genes (27): ITGB6, ITGA7, ITGB2, ITGB5, ITGAM, ITGAV, ITGA5, ITGA6, ITGAX, ITGA2B, ITGA9, ITGA2, ITGAL, ITGA1, ITGB4, ITGA4, ITGB1, SMN1, ITGAD, ITGAE, ITGA11, ITGA10, ITGB8, ITGA8, ITGA3, ITGB7, ITGB3
Column: Table3.DOCX-0-Gene_Name
Caption: Click here for additional data file

Paper: PMC8990250
